Paper: PMC11754799
Gene lists read by software from the paper's tables and supplementary files (Rummagene). Names were converted to human gene symbols, whatever the organism studied; row order is not kept.

Column: 42003_2025_7552_MOESM3_ESM.xlsx-positive-AT1
Genes (6): CAV1, CLDN18, AGER, HOPX, CAV2, AQP5

Column: 42003_2025_7552_MOESM3_ESM.xlsx-positive-AT2
Genes (7): LRRK2, SFTPA1, SFTPA2, SFTPB, CSF3R, SFTPC, ALOX15B

Column: 42003_2025_7552_MOESM3_ESM.xlsx-positive-Basal
Genes (5): TP63, CYP24A1, EYA2, KRT5, KRT17

Column: 42003_2025_7552_MOESM3_ESM.xlsx-positive-Ciliated
Genes (6): DYDC2, FOXJ1, LOC102723475, DYNLT4, ANKRD66, C22orf15

Column: 42003_2025_7552_MOESM3_ESM.xlsx-positive-Club
Genes (5): CYP2B6, MGP, ITGA9, SCGB1A1, SCGB3A2

Column: 42003_2025_7552_MOESM3_ESM.xlsx-positive-Goblet
Genes (5): MUC5AC, BPIFB1, MUC5B, SCGB1A1, SCGB3A1

Column: 42003_2025_7552_MOESM3_ESM.xlsx-positive-PNEC
Genes (5): ASCL1, CALCA, CHGA, SCG2, GRP

Column: 42003_2025_7552_MOESM3_ESM.xlsx-positive-Ionocyte
Genes (5): FOXI1, BSND, ATP6V1G3, ASCL3, HEPACAM2

Column: 42003_2025_7552_MOESM3_ESM.xlsx-positive-Mesothelial
Genes (6): GAS1, CALB2, WT1, HAS1, MEDAG, VCAM1

Column: 42003_2025_7552_MOESM3_ESM.xlsx-positive-Aberrant_basaloid
Genes (7): EPHB2, KRT8, CAMK2N1, MMP7, CDH2, PRSS2, KRT17

Column: 42003_2025_7552_MOESM3_ESM.xlsx-negative-AT1
Genes (12): CHGA, DYNLT4, KRT5, FOXJ1, SFTPC, LOC102723475, DYDC2, SCGB3A2, ANKRD66, C22orf15, MUC5B, PRSS2

Column: 42003_2025_7552_MOESM3_ESM.xlsx-negative-AT2
Genes (12): ANKRD66, SCGB3A2, AGER, FOXJ1, C22orf15, PRSS2, DYNLT4, CHGA, KRT5, DYDC2, LOC102723475, MUC5B

Column: 42003_2025_7552_MOESM3_ESM.xlsx-negative-Basal
Genes (14): LOC102723475, MUC5B, DYNLT4, C22orf15, MGP, SFTPA1, BPIFB1, DYDC2, SFTPC, FOXJ1, ANKRD66, AGER, SCGB3A2, CLDN18

Column: 42003_2025_7552_MOESM3_ESM.xlsx-negative-Ciliated
Genes (7): SFTPC, MUC5B, KRT5, CHGA, AGER, SCGB3A2, PRSS2

Column: 42003_2025_7552_MOESM3_ESM.xlsx-negative-Club
Genes (13): SFTPC, DYDC2, C22orf15, MUC5B, KRT5, CHGA, LOC102723475, ANKRD66, PRSS2, CSF3R, AGER, DYNLT4, FOXJ1

Column: 42003_2025_7552_MOESM3_ESM.xlsx-negative-Goblet
Genes (13): DYNLT4, AGER, CHGA, DYDC2, ANKRD66, C22orf15, KRT5, SFTPC, SCGB3A2, FOXJ1, PRSS2, ITGA9, LOC102723475

Column: 42003_2025_7552_MOESM3_ESM.xlsx-negative-Aberrant_basaloid
Genes (11): BPIFB1, DYNLT4, LOC102723475, C22orf15, MUC5B, DYDC2, AGER, FOXJ1, MGP, ANKRD66, ITGA9

Column: 42003_2025_7552_MOESM4_ESM.xlsx-Modules-M1
Genes (119): COX6A1, IFT43, CCDC107, TSC22D3, LUC7L2, CCNL1, CHD9, CSNK1D, CDC50B, ATP5MC3, EMP2, SMIM14, PEG10, NDRG1, HEBP2, IL17RE, PSMC3, RASA2, GCNT2, ZFP36L2, RBM5, CSTB, BSDC1, PIEZO1, RDX, HSPA1A, RALBP1, KIDINS220, ATXN2, RPS4Y1, ARHGAP23, IL13RA1, ARAP2, ACSL5, UQCRQ, FDX1, MED13L, IMMT, SLFN5, KIFC3, DOCK5, PRNP, PEBP4, DDX23, CTIF, ANKLE2, RBFOX2, KITLG, IWS1, COXFA4, CDH1, NR3C1, TRA2B, TNNC1, PTCD3, PURA, CLIC5, BDP1, PTMA, MID1IP1, SPG7, RAN, RAB11FIP1, SPART, COX8A, H3-3B, COPS9, TMEM259, ANKRD17, MPDZ, SMC4, PMPCB, PHC3, CLPTM1L, HERC4, PPP1R7, ABCF1, STMN1, HNRNPD, CREB3L2, ZFP36L1, MYH10, SFTA2, PJA2, ZBTB20, TRIM25, CSNK2A2, HSPA8, H4C3, ADGRV1, PGGHG, ARHGEF26, PRSS8, SUZ12, MGST3, RBMS1, RILPL2, PRKRA, GALNT5, CHD2, PFKFB3, PCGF5, PRPF8, ZBTB4, TXNIP, MTLN, HMGN2, BAIAP2, PFDN5, MRPL57, USP39, RPS6KB2, DEK, NEMF, NUP160, MAFK, TUBB, TUBA1B, UBXN4

Column: 42003_2025_7552_MOESM4_ESM.xlsx-Modules-M2
Genes (44): TPT1, RPS2, RPL30, RPL32, RPL10A, RPL35A, RPS15, RPS6, RPS27A, RPL9, PFN1, RPS14, RPS18, RPS24, MIF, RPL13, RPS23, RPS3, RPS3A, RPS10, RPS19, RPL24, AMD1, RPLP0, RPL22, RPL5, RPSA, EEF1A1, RPL15, PSMA6, RPS7, ARPC2, RPL3, RPL18A, CHURC1, DAP3, DDX21, RPS15A, LGALS3BP, RPS13, RPS5, RPS9, SLC25A5, F11R

Column: 42003_2025_7552_MOESM4_ESM.xlsx-Modules-M3
Genes (41): IRS2, AGTR2, SUSD6, GCA, OTULINL, S100A11, S100A9, ZDHHC3, ZC3HAV1, OST4, STXBP2, ABTB1, FMO5, ANXA2, S100A6, TSPO, TANC2, MIDN, COX17, NAMPT, MRPL27, IFITM2, LITAF, PKM, BCL7A, LPL, S100A4, CD151, FKBP5, RPL22L1, RPS2, ATP8A2, YBX1, SLC25A37, PPP1R14B, SOD2, TAPT1, NUDT16, HLA-DRB5, IFITM3, GAPDH

Column: 42003_2025_7552_MOESM4_ESM.xlsx-Modules-M4
Genes (36): PLEKHO1, LPP, MYL6, STOM, ADGRF5, EIF4G1, AQP1, TNFRSF12A, MYL9, JUP, CA2, PLA2G4F, HHIP, CSRP1, ACTB, CFL1, TAGLN, CFI, NPC2, TUBA1C, KRT8, ETV5, WIF1, KRT18, ANKRD1, SFN, RASGRF1, GSN, KRT7, ACTG1, FLNA, CD36, TPM1, CCND1, MGLL, KRT19

Column: 42003_2025_7552_MOESM4_ESM.xlsx-Modules-M5
Genes (32): OCLN, PGRMC1, CELSR1, IER2, CCN1, ITGA3, ERBB3, MYOF, FAM120A, CRK, GSE1, ST3GAL5, FOSB, FOS, CITED2, SLC50A1, TPM4, DNAJB1, BTG2, PRP4K, ACSL3, RASAL2, HNRNPU, JUN, EGR1, RBM25, SRSF2, JUNB, SHANK2, CEBPA, LPP, NUFIP2

Column: 42003_2025_7552_MOESM4_ESM.xlsx-Modules-M6
Genes (32): CST6, SREBF1, RPL39, IL32, ATP5F1E, SLPI, RPS20, RPL29, RPL23, RPS11, RPS27, BEX3, RPL31, RPS17, RPS29, RPL34, RPS21, LGALS1, RPLP2, HP1BP3, RPL7, RPS28, VAMP8, TC2N, RPL37, SERF2, TMSB10, RPL41, COX4I1, COX6B1, RPL38, GPX4

Column: 42003_2025_7552_MOESM4_ESM.xlsx-Modules-M7
Genes (31): AHCYL2, ELAPOR2, NKTR, AASS, HMGCR, TMEM97, SQLE, SCD, ROS1, AKAP13, FASN, SOD3, INSIG1, RFC1, MVD, PPP2R5C, HMGCS1, PCYT2, MACROD2, FADS1, FADS2, PTPN13, CYP51A1, IDI1, PCDH9, LPCAT1, MSMO1, ACAT2, LRRK2, MFSD2A, LAMP3

Column: 42003_2025_7552_MOESM4_ESM.xlsx-Modules-M8
Genes (32): ABCA8, IQGAP1, SLC25A36, KANSL3, SPTSSA, MARF1, ATL3, APPBP2, PLEKHA3, YPEL5, PCF11, COQ4, FZD5, RAD50, ZNF83, SEC31A, LRBA, WDR6, LMO7, VPS13B, DST, SMAD2, VCL, OXSR1, KDM5B, PDS5B, KLF7, LDLR, PLEKHA1, ZNF280D, DENND3, N4BP2L2

Column: 42003_2025_7552_MOESM4_ESM.xlsx-Modules-M9
Genes (29): MT-ND4L, NR4A2, RP1, AGER, TUBB4B, MDM4, RUNX1, CETN2, MYL9, GGTLC1, FMO2, PLXNB2, CEACAM6, TSPAN13, EHD2, GOLGB1, PDXK, RRAS, SLC25A23, RORA, MT-ND3, AHNAK, PSMA1, BCR, MYO6, S100A4, MYH9, AFDN, DYNC1I2

Column: 42003_2025_7552_MOESM4_ESM.xlsx-Modules-M10
Genes (26): IRF1, SOCS3, CXCL2, STEAP4, SGPP2, NCOA7, HES1, SLC6A14, DDIT3, AHR, C11orf96, GDF15, RCAN1, TCIM, RASD1, DUSP6, RNF39, PLAUR, PMAIP1, PHLDA2, SOCS2, TM4SF1, F3, GADD45B, ERRFI1, RND1

Column: 42003_2025_7552_MOESM4_ESM.xlsx-Modules-M11
Genes (22): ADIRF, HPS5, AQP5, SDC4, OTUD1, CLTB, TACSTD2, LARP4B, IGSF3, RABGAP1L, MS4A15, SESTD1, CAV2, WWC2, CAVIN2, OSMR, B3GALNT2, CAV1, TMEM63B, GPRC5A, VMP1, POLR2L

Column: 42003_2025_7552_MOESM4_ESM.xlsx-Modules-M12
Genes (20): VIM, CLU, RRAD, NR2F2, LIFR, SPTBN1, CFH, HSPG2, ACTN1, PLS3, TIMP1, TIMP2, IGFBP4, GLRX, NFIB, C1R, MGP, GSN, CHI3L2, C1S

Column: 42003_2025_7552_MOESM4_ESM.xlsx-Modules-M13
Genes (19): HLA-A, SGK1, B2M, HLA-C, IFI27, CD59, BMPR2, HLA-F, APP, IFITM3, NHERF2, PSME1, MT2A, HLA-B, HYAL2, HLA-DRB1, IFNGR1, HLA-E, EPAS1

Column: 42003_2025_7552_MOESM4_ESM.xlsx-Modules-M14
Genes (19): PSAP, CD74, FCGRT, GLUL, HMOX1, SH3BGRL3, XRN2, HERPUD1, NFKBIZ, CTSZ, IFI30, CTSB, GAPDH, CTSS, CYBA, FTH1, FTL, VIM, HLA-DRA

Column: 42003_2025_7552_MOESM4_ESM.xlsx-Modules-M15
Genes (15): CALR, SPCS3, PPIB, CANX, USO1, RPN2, VCP, HSP90B1, PDIA6, MLEC, NUCB2, UBE2B, PDIA3, COPE, RPN1

Column: 42003_2025_7552_MOESM4_ESM.xlsx-Modules-M16
Genes (10): MT-ND1, MT-ND2, MT-CO3, MT-ATP6, MT-CO1, MT-CO2, MT-CYB, MT-ND3, MT-ND4L, MT-ND4

Column: 42003_2025_7552_MOESM4_ESM.xlsx-Modules-M17
Genes (10): HLA-DMA, OTUD1, HLA-DPA1, HLA-DRA, SON, HLA-DRB1, HLA-DQB1, CD74, HLA-DPB1, SGK1

Column: 42003_2025_7552_MOESM4_ESM.xlsx-Modules-M18
Genes (8): UGP2, DMBT1, TACC1, CYP1B1, ABCA3, NNMT, VWA1, PGC

Column: 42003_2025_7552_MOESM5_ESM.xlsx-Figure_6-Unnamed_1; 42003_2025_7552_MOESM5_ESM.xlsx-Figure_6-Unnamed_7
Genes (11): NAPSA, SFTPA2, SERPING1, SFTPB, RNASE1, RTKN2, SFTPC, HHIP, AGER, SERPINA1, SCGB3A2
